Paper: PMC6465376
Source: Rummagene, which extracts columns of genes from supplementary tables. Genes are given as human symbols even where the study used another organism, and not in the table's order.

Column: 41419_2019_Article_1530.nxml--miR
Caption: in HCC cells. Bioinformatics analysis provided the potential targets by TargetScan Release 7.2 (Table **4**)  The part of predict targets of miR-196a/b from TargetScan Release 7.2miR-196aHMGA2ING5HOXC8FAM127AGALCABCB9MAP4K3miR-196bTMEM143IQCJ-SCHIP1TBPL1SSR1SNAP91
Genes (12): MAP4K3, ING5, TMEM143, GALC, TBPL1, RTL8C, HOXC8, HMGA2, ABCB9, SNAP91, SSR1, IQCJ-SCHIP1
